Paper: PMC6713838
Source: Rummagene, which extracts columns of genes from supplementary tables. Genes are given as human symbols even where the study used another organism, and not in the table's order.

Column: main.nxml--Gene
Caption: the following genes: ADCY4, ADCY8, GNAS, PLA2G4E, PPP1R12B, RAF1, ATP1A4, CACNA2D3, RYR2, and UQCR1 (**Table 2**)  Vasoreactive Pulmonary Arterial Hypertension Gene Variants AnalyzedADCY4ADCY8GNASPLA2G4EPPP1R12BRAF1ATP1A4CACNA2D3RYR2UQCR10
Genes (10): ADCY4 ADCY8 ATP1A4 CACNA2D3 GNAS PLA2G4E PPP1R12B RAF1 RYR2 UQCR10
